Paper: PMC13339379
Gene lists read by software from the paper's tables and supplementary files (Rummagene). Names were converted to human gene symbols, whatever the organism studied; row order is not kept.

Column: 12575_2026_343_MOESM1_ESM.xlsx-NEDRGs-gene
Genes (1366): PLEKHG4, SLC18A1, GHR, WDR43, ENTPD7, C6orf118, CCDC150, TCF19, SFT2D1, CEP78, LMNB2, SEMA3A, ZNF367, COBLL1, SRGAP1, GREM2, LMNA, CNPY4, UNC5A, HABP2, RNASEH2A, ARHGEF2, OSCAR, KNTC1, HSD17B3, PSPN, ANKRD36, STMN4, SYNPO2L, FGF9, NFIL3, DSCAML1, DLL3, SAMD1, GJC1, KRTAP5-2, SDHA, STXBP1, MBD3, SALL2, FRMD3, CNTN4, SLC35D3, COX8A, AHDC1, RNF182, CCDC74A, TMEM176B, ELAVL3, JAG2, SYNGR4, TENM3, SPAG17, PAX9, CENPI, CPEB2, DNAI2, CACNB1, DNAJB13, AGTR1, DNAI3, SCG5, TMEM121, GFOD1, CKS1B, RIBC2, GAS2L3, L1CAM, NTN4, NKX6-1, GGH, VIPR2, RNF41, CELF4, PAQR4, SSTR1, RGS19, MAP10, PIP5K1C, LINGO3, GLT1D1, CAMP, CDC25B, UCP2, SPTBN4, CDCA2, DENND2A, UCHL1, GATA2, BUB1, DAXX, GALNT13, PCSK1N, MCM6, SERP2, ADRB1, PLCL2, TROAP, RBP5, CPNE9, KIAA1958, PTHLH, FOXM1, PCDHAC1, KLK2, SH3GL1, SAMD13, HOXB3, ENHO, SLIT1, ADCYAP1, KISS1R, PTGS2, TK1, PANK4, E2F3, PKIB, COLEC12, MAOB, CRISPLD1, KCNJ11, KCNJ3, FRMD8, NUF2, NELL1, AGR3, ADAMTSL1, RGS7, DUSP8, PLP2, KCNG2, JAKMIP2, CFAP61, RAB3A, PIMREG, TOP2A, SEZ6L2, HRH3, PLK1, CYP4F2, RPLP0, ASPHD1, NETO1, PRSS16, TRPM4, CDK6, STOX1, ANO8, NFASC, ARHGEF37, ADGRL2, GRM4, B3GALT5, LGALSL, ACSM3, TACC2, RHOU, TUBB2B, GALNT7, LCN15, ADGRB3, CD9, AURKA, EPHB2, SPC25, USP11, TMCC3, SMOC1, PLXNA2, MLEC, GLYATL1, RXFP1, BMP8B, FMN2, CD177, PARP6, PRPF4, NEXMIF, UBE2I, SYT1, ELL2, FANCA, ONECUT2, GSTM3, FAM178B, MCM10, KIF23, CACTIN, SLCO2A1, CHST8, DTX1, HOXB2, NICOL1, WWOX, RBPMS2, HTR1A, FSTL4, CDC20, GRIK3, ZMYM3, ZNF613, TBC1D10B, BCL11A, PROSER3, FUT7, HPSE, DRAXIN, TMEM192, FBP1, SNCB, PPIA, FOXA2, DNMT3A, GOLGA7B, ACSS3, CCDC187, ELAVL4, SNCAIP, KIFC1, KCNB1, GDAP1, ABAT, TTLL10, ELMO1, DLGAP3, BIRC5, STON1, SPTSSB, IGFBP5, TMEM117, RIPPLY3, MEST, CRISP2, CHGA, NLRP1, NPR1, CRABP1, SNX30, POLA2, KIF2A, HOXD10, TUNAR, FAM163B, MCM2, COL12A1, FOXD1, CEP72, ZWINT, ERC2, PPM1E, RORC, PNMA2, CDH17, SLITRK6, RIMS4, ZIC2, AP3B2, CDKN1A, KCNK12, KIF1B, ASAP1, FAM184A, CHADL, NSG1, UGT8, TMEFF1, MELTF, SCGB2A1, MYO1D, DUSP26, NTN3, MYL6B, SMC6, PKLR, SLC8A2, SGCE, CDH2, IGFBPL1, CFAP45, PHKG1, SEMA5B, RBM38, CELSR2, ADORA1, MRAP2, CYP39A1, FSD1, MYBL1, APCDD1L, TEKT2, PROX1, PPM1D, ALDH6A1, EMB, NUDT1, TFAP2C, NAV2, GREB1, CACNA2D3, SLC35F2, CCNA2, PNMA5, HS3ST6, CELSR3, EVA1A, NTNG1, CHAC2, TMOD2, H2AC18, FGF11, PSRC1, KIF4B, ZNF615, SLC39A8, CADM2, CHAF1A, GMIP, APC, TTR, TH, PRR19, ZCCHC24, CSPG4, DUSP4, NPPB, CIT, STMN3, DTX3, HES6, SYN3, RET, WDHD1, GAL, SH2D4A, SLC26A9, ADGRB1, TSC1, BMPR1B, KCNB2, EEIG1, SYN2, SLC27A3, LUZP2, GASK1B, RIC3, CATSPERE, PEG10, FAM131B, SEMA6B, ALDH1A3, CLDN9, LMNB1, FGD1, MORN3, ADD2, NAT16, ACYP1, EPPK1, CENPM, TMEM176A, VWA5B2, LDHC, SRRM3, PSIP1, NOTCH2, SPRING1, MACROD2, MESP1, BSN, NRXN1, CIB1, GJB1, NEFL, DNM1, BMAL2, NFIX, AKIRIN2, KCNN4, BARX1, DDX11, CCDC93, CENPA, RBBP8, KL, MCAM, EIF4EBP1, TACSTD2, MSX2, SLC38A1, SPEF1, POMT2, NKX6-3, HNRNPM, KCNQ5, OLIG1, CRYL1, FECH, KCNH6, C9orf40, PIEZO1, NSG2, ASXL3, CACNA1E, SLPI, GRIP1, KIF2C, BEX1, INSM1, STAT6, FGF14, B4GALNT4, GNAS, SULT4A1, NEIL3, DNMT1, OLFM4, ERBB3, ODAD3, ELF4, SDHD, NKD2, ZNF669, SMO, VIPR1, GNAZ, FABP6, VHL, POLB, MAGED4B, TMPRSS2, KLK15, SCAMP5, RGS6, AGBL4, SLC36A4, TMEM127, RUNDC3A, WDR18, ABCB4, ARMC5, TAOK3, SST, TLX1, DPYSL5, DNAJC9, SLC25A11, PLEKHG4B, ADCY2, KLHL13, SPACA4, IER5L, NPY4R, TNIK, AMER3, ATAD5, OPRK1, PLAUR, CRYM, CPEB1, CDKN2C, COMT, E2F2, ZACN, CREB3L4, KIF19, STON1-GTF2A1L, CCKAR, SYT4, ZDHHC13, HGD, FXYD6, CCNB2, FAXDC2, NHSL3, STX19, TMEM59L, HOOK3, GPR153, UBE2T, SUV39H1, NEK2, SLC12A5, SIM2, SYN1, RTBDN, SPX, PLCD4, CCNE2, RIPK2, PTH1R, DDC, SLC26A3, RAD51AP1, MAX, SLC25A5, STRIP2, TNFRSF13C, ACAA2, MAP1A, SLC4A11, HAUS8, DSCC1, SKIDA1, ENO2, SH3GL2, DNAI1, SERINC5, RNF168, F12, GINS1, POLRMT, BEGAIN, CPNE4, REST, SOX11, TRIR, DEPDC1B, CRTAC1, CGA, AURKB, XKR7, ANP32E, NPY, HCN4, BAALC, LEMD1, CADPS, MAPRE2, TULP4, SYPL1, LRRC8C, AK7, NRM, ASPM, CHRNB2, MCM7, SLC39A6, SP1, BEX2, TMPRSS11E, PAPPA2, GCGR, RNPS1, C12orf42, SEZ6, RNF126, DOK6, SEM1, PHF21B, PACSIN3, KCTD16, FYN, SEC11C, MYO7A, EZH2, KIF14, NPY1R, ANK1, REXO2, C2CD4C, GALM, ZGRF1, SETD7, EPHA8, S1PR5, SVOP, TIMELESS, AMH, KIF5A, SPATA46, MANEAL, NDST4, RDM1, TMEM61, RGPD2, CAMKV, KCNC3, GLUD2, KCNC1, PLEKHH1, ADHFE1, CIB2, KCND3, SSTR2, TMEM178B, WNT11, DLX4, NKX2-1, PPP2R2C, KCNJ6, ST8SIA3, TSPAN33, PTH2R, RUMY2, TMEM151B, RAB39A, SCRT1, CENPF, SC5D, ADAM22, CTHRC1, TFR2, IGSF21, PHYHIPL, SLC25A19, SLC22A5, NPC1L1, BAG3, MST1R, INA, GRPR, KLHL32, CDYL2, LIG1, APBB1, NKX2-2, GOLM1, KIF4A, LATS2, MAD2L2, SULT2B1, MS4A8, ILF3, C8orf34, LXN, ZBTB8B, NAP1L2, TLE6, NIM1K, ALDH2, SF3B2, POLD4, CCKBR, HS3ST4, ANLN, NR0B2, PTPRN, FIMP1, TMEM179, TUBB3, KIT, CLSTN2, GALNT14, RSPH14, SKA3, GPRIN1, ADGB, SLCO3A1, OLFM1, PAFAH1B3, ARHGEF39, DLST, TFF3, CDT1, WDR5, DCAF15, ATP1A3, H3-4, TXK, CHRM4, GNG4, LIN9, RFX2, SHCBP1, PTTG2, ST18, C1QL1, TANC1, SYT5, GINS2, CDHR2, H2AJ, CDK5R2, USH1C, DAPL1, H4C1, PSD, NANS, RWDD2A, SLFN13, VWA5B1, RRM2, REPS2, FAS, ARHGAP11B, SCG3, GNG12, TMEM184C, TSC2, PCSK1, DCX, SSTR5, SEC14L2, PNPLA4, CDCA8, SIDT2, CHD7, TLE2, DPYSL4, DPF1, SKA1, MEN1, B4GALNT1, MTCL3, NRIP3, LZTS1, GCLM, GABBR2, CDC34, LACTB, CHRD, PEBP4, DNASE2B, ANKRD22, HCN3, GFI1, RFC5, KLHL14, TRPS1, TRIM55, ADAMTS18, TLCD3B, MYT1, SOBP, PRKAR1A, SULT1A4, ETNK2, PPFIBP1, CSGALNACT1, QPCT, ACADSB, ZNF217, TMEM87A, OGDHL, CEACAM1, SEL1L, CDC45, PNPLA6, SIGLEC5, METAP1D, KLF13, CALCA, TPH1, COXFA4L2, LEFTY1, SF3A2, USP49, RFPL2, CWH43, STX1A, NPTX2, TNNT1, AGAP2, CLCF1, NCAPD2, BRSK2, SCGN, TMEFF2, VSIG8, CA10, USP27X, ZC3H12A, PTPRN2, TOX, ARK2C, KLF9, KCNH7, FRMD5, AFP, EDA, TNFRSF25, PTCHD4, CYP4F12, IKZF2, SLC43A1, TRIM9, RPS6KL1, TTC34, ATP6V0D2, CXXC4, CAMKK2, MGAT5B, CD24, DOT1L, DHRS3, SIX2, ARHGAP42, IPMK, CRMP1, MYCN, SAFB, PGBD5, TSHZ2, KLK12, KCNK3, PANK1, PKNOX2, NMNAT2, SGMS1, FANCC, SDHB, SCN3A, SYT11, SERP1, CELF3, LINGO1, EFNB3, PLEKHS1, DNAJC6, SLC38A11, GRIN2D, FMO5, RIMBP2, BEX5, NPY2R, PTTG1, KIAA0408, TMEM151A, ST6GALNAC1, LAMB1, CYB561, PGF, MUC5B, PLXNC1, PAGE2B, UHRF1, B3GNT8, LGR4, TMEM169, PRELP, MYBL2, NGF, IL1RAPL1, ADAM9, RDH11, PAX5, BRINP1, PLA2G2A, LIPH, KLK4, ARID3C, MGAT3, TMPRSS3, NONO, FGF12, RRAS2, NOS1AP, CHAF1B, MAPK8IP1, DUOXA1, CDKN2A, SLC6A17, SLC16A9, MDH2, NEURL1, SCGB1D2, CCND1, ABCC8, CPE, CA9, MGST1, RFPL1, BEND7, INSL5, RFX6, RRAS, CRYBG2, CNTN2, C21orf58, NPTX1, FOXN4, CRIP1, LRRC26, CD302, UBE2S, KRTAP5-10, DPYSL2, GRID1, LPL, RNF43, NAA40, CACNA1B, DRD2, ADGRL1, KCNK10, APLP2, KCNH3, ANXA1, HMGN3, ZMAT4, CHML, STEAP4, KSR2, CNTNAP2, MB, SLC31A2, CDKN1B, HLA-DRB5, ASB4, BEND5, IDH1, PPP2R2B, SCG2, STX2, CRISP3, ELOVL7, GTSE1, TRIB1, B3GAT1, EID2B, KCNMB2, FHOD3, HTR1B, ODAM, CREBBP, RNF150, TPX2, CENPK, NKIRAS2, PLEKHH2, TENM2, ARHGAP6, CARMIL2, ASB16, ACADL, SDHAF2, FIBCD1, RB1, SPOCK1, ABCC4, TIGD3, THRB, HOXC11, DRC5, RTN2, BCR, TMPRSS6, PCBP3, ABHD8, EFNB1, GNG7, CIMIP2C, HOXD3, ZNF532, TMEM144, DAND5, PDZD4, E2F1, DCLRE1B, ESM1, KIF1A, CTNNA2, PPP1R1A, WDR76, WRAP53, MCM3, CCL3, PEX11A, CRYBA2, DISP2, SLC2A6, RAB3C, DSC3, NAV1, PRR11, ACSM1, PSD2, MAP1B, IMMP2L, CFAP184, LHFPL5, PLS1, DTL, GUCY1A1, ADRA2C, FOXD2, CACNA2D4, CNTN5, PCDH8, ISX, COLGALT1, CDKN2B, ZNF77, CASP2, SSC5D, HOXC9, LRTM2, CHGB, WWP1, DPP4, PSCA, CER1, PRELID2, ERLIN2, TMEM63C, ASF1B, PROCA1, HOXD11, CGREF1, PCDHB9, GABRD, SSTR3, CEP131, NOL4, OTUD7A, AMD1, IZUMO4, DNER, RHBDL3, NMU, STXBP6, ADGRL3, PATL1, ORC1, PCSK2, CDH7, GCK, CTAG1A, TMEM198, ANGPT1, TUT7, KIF18B, MAEL, NRCAM, HACL2, SI, FBXL16, CHRNA3, SPATA13, TFAP4, NLGN4X, CEL, KIF11, HCN2, KIAA0319, NOVA1, KCNK9, GULP1, NETO2, C1orf226, QSOX2, CABP7, SNAP25, DMBX1, TPD52L1, LDHD, AMTN, GRHL2, BASP1, PKP1, HEY2, CDO1, ANXA3, TMEM74, YJU2B, FRMPD2, EHF, GABRA3, RMI2, CFL1, PLK4, ADAM7, PALB2, LTF, FAM153A, MAT1A, PRTFDC1, TMEM132E, PDIA5, E2F8, PRIM1, TACC3, EPN3, TESC, CKAP2L, EML6, CRTC1, KCNA4, MMP24, ERICH5, REEP2, TUBA1B, C12orf56, ZNF512B, CENPV, GRM8, SLC5A1, CDC42BPB, PTK6, CCK, MAST1, SSRP1, TPPP3, CYP4F11, CARMIL3, UBE2C, ARHGAP11A, QDPR, EEF1A2, PPM1H, FHAD1, PTPRT, SV2A, RIMS2, ALOX15B, OIP5, ADAM23, PRC1, CDKAL1, CDCA5, SPDEF, CCDC28B, ZNF350, ACP3, TECR, CBLN2, RHEBL1, TRIP13, HLA-DMB, ACTL6B, PRDM8, NF1, INSM2, PCDHA2, SENP1, TYMS, GCHFR, IL1R1, TAGLN3, MPZL2, REEP1, INCENP, IQGAP3, TNNI3, PKMYT1, GPR173, PPP1R9B, RIMKLA, DAZAP1, UNC79, APLP1, ITPR3, CCNF, SYT13, USH1G, LDAF1, SSBP4, LINGO2, GPR160, MPP7, GALK1, LIMA1, E2F7, CEP55, MAP9, ITM2B, BUB1B, PAM, GRPEL2, PTPRD, HEXIM1, ZMYND10, CNIH2, PNMA8A, ITGB3BP, KLK11, OPRD1, C4orf46, SRXN1, LHFPL7, GPC2, RAB27B, PLA2G4F, KRTAP12-4, MYBPC1, RNFT2, ADTRP, SEZ6L, HMMR, PCGF2, EXO1, KCNH2, ODC1, CHD5, STMN2, JAKMIP1, ST6GAL2, CACNA1A, CERK, RAB6C, FADS1, YAP1, NRSN1, ARHGEF5, KIF20A, RGS10, BCAS1, PKHD1, CTPS1, GLB1L2, ULBP1, FAM241A, PHGR1, ATRX, SYP, SKP2, INSRR, TPR, EPAS1, CPNE3, FEN1, DCLK1, TUBA1C, NOTCH4, BRSK1, EPHA7, LCORL, MID2, ASCL1, TSPEAR, CLSPN, PIR, WDR62, HOXC10, SPC24, TEDC2, GNPNAT1, PWWP3B, HOXB4, TCIM, KIF6, FH, FOXA3, YY1, PRPF6, MAFA, VGF, RAB33A, KCND2, SCN3B, KNL1, TMEM121B, DONSON, GPR158, UGT2B15, CDC25C, TIMM29, MCM5, HJURP, CAMK1D, FAM171A2, STXBP5L, DPYSL3, TSPAN8, CDCA4, PCNA, DYNC2I2, AMDHD1, BICDL2, TNFAIP3, SSTR4, SCN8A, ESPL1, KLHL26, PHF19, SNAP91, AGR2, TFF1, PCCA, DISP3, HEPACAM2, TRPV6, DNAJC12, NUSAP1, ASPNAT, PRPH, LTBR, BRINP3, MLPH, CORO1B, RAB27A, XRCC2, TOX3, CPT1C, UNC80, SIDT1, MKI67, MUC6, MALT1, CTXN1, FAM161A, CAND2, SRRM4, LPA, AJUBA, SLC17A4, COL2A1, UNC13A, SEMA5A, LHX2, BLNK, WSCD1, CXCL11, ASTN1, STMN1, TSEN54, NCAM1, MAGEA3, SDHC, B3GNT3, DYNLL1, CPLX2, HASPIN, KPNA2, CA8, GRTP1, ZFHX2, TGM3, MYRF, ZHX2, PDGFA, VEGFA, ADAMTS14, FOLH1, OSBPL6, GRP, CAMK2N2, CROT, FBXO43, NPY5R, FKBP5, RTN1, LSM7, BICD2, CDC6, LY6H, MLLT11, PAX2, SHOX2, ABLIM2, CSNK1G2, ADI1, NUDT4, DPP9, STC2, ENDOD1, TMEM145, STAP2, IFI27L2, LMO3, SLC26A4, TENT5A, ARHGEF18, ESPN, CDC7, IGSF9B, SMARCA4, NOSTRIN, BRME1, C14orf132, SMPD3, MUC1, GNAO1, LHFPL4, LCT, APAF1
